Paper: PMC11653714 (part 1 of 2)
Source: Rummagene, which extracts columns of genes from supplementary tables. Genes are given as human symbols even where the study used another organism, and not in the table's order.

Column: ADVS-11-2407137-s001.xlsx-Table_S2-Table_S2; ADVS-11-2407137-s001.xlsx-Table_S3-Table_S3
Genes (562): ABHD2, ABHD6, ACAA2, ACTL6A, ACTR3B, ACVR2A, ADAMTS3, ADCY5, ADCYAP1R1, ADGRL3, ADIPOR1, AFAP1, AIF1L, AK2, AK3, AKR1C2, AKR7A2, ALDH7A1, ALYREF, AMN1, ANKRD13D, ANKRD44, ANP32E, AP2A1, AP3D1, APIP, ARFGAP3, ARHGAP23, ARID1B, ARMC6, ARPP21, ARX, ASCL1, ASTN1, ATP2B1, ATP2B2, ATP8A2, ATPAF1, ATXN2L, ATXN7L3, AURKB, B3GALNT1, B3GALT2, B3GAT3, B3GNT2, BAIAP2, BCL9L, BIN1, BIRC5, BLTP1, BOC, BRINP1, BTBD1, C12orf75, C17orf58, C5orf24, C8orf34, CA12, CABP1, CACNA1A, CACNA1B, CACNG3, CADM2, CALY, CAMK2B, CAMK2G, CAMKK2, CARMIL3, CBLB, CBLN4, CCDC106, CCDC136, CCDC184, CCDC82, CCNB1, CCNB2, CCP110, CD2BP2, CD46, CD99L2, CDC20, CDC42EP4, CDCA7, CDH13, CDH24, CDH6, CDK1, CDK17, CDKN3, CDON, CENPF, CENPH, CENPN, CENPU, CENPW, CHPT1, CHRDL1, CHRNA4, CHST11, CIB2, CIC, CKAP2, CKAP4, CLCN4, CLEC11A, CLMP, CLSTN2, CLU, CMC1, CNIH3, CNTN2, COP1, CPEB4, CPNE5, CPT1C, CRYGD, CTNNA2, CTNNBL1, CUX1, CUX2, CXCL12, CXCR4, CYB5B, DAB2IP, DARS1, DDAH1, DDX41, DHCR24, DHCR7, DIP2C, DLG2, DLG3, DLGAP1, DMTF1, DMTN, DNAJC4, DNAJC5, DNAJC6, DNAJC9, DNM1, DNM3, DOC2B, DOCK9, DPP10, DPY19L1, DSCAML1, DUSP8, DYNC1I1, DYNC2I2, DYRK1A, DYRK2, ECI1, ECI2, ECRG4, EFNB3, EFS, EIF1AY, ELMO1, EMID1, ENTPD6, EOMES, EPHA3, EPHB6, EPM2AIP1, EPS15, ERC1, ETFB, EZH2, FAM131A, FAM162A, FAM220A, FBLL1, FBXL15, FBXO3, FBXO32, FBXW7, FGFBP3, FGFR1, FLRT2, FOXK2, FOXP4, FRMD4B, FRRS1L, FSTL5, FTO, FUT9, FZD7, GABARAPL1, GABBR2, GAD2, GALNT2, GAREM1, GAREM2, GARNL3, GAS1, GAS6, GAS7, GATM, GDPD5, GFY, GGCT, GINS2, GIPC1, GLCCI1, GLCE, GLI3, GLRB, GMNN, GMPS, GNAZ, GNG11, GNL3, GOLGA3, GOLGA8A, GPAT4, GPD2, GPR22, GPR85, GRIA3, GRIK2, GRIN1, GRIN2B, GRK3, GRM5, GTF3C1, GUCY1B1, H4C3, HACD2, HADH, HIVEP2, HLA-A, HMG20B, HNRNPA1L3, HNRNPUL2, HOMER3, HOPX, HPCA, HPCAL1, HS3ST4, HSPA12A, HSPA1B, HUNK, IFITM3, IFT43, IGFBP5, IMP4, IMPDH1, INSIG1, INSM1, INTS15, IP6K1, ITGB8, JMJD1C, JPH3, KCNG1, KCNK12, KCTD15, KCTD6, KDM3A, KDM4B, KIAA0319, KIAA0930, KIAA1549, KIF20A, KIF22, KIT, KLF12, KLF13, KLHL1, KLHL2, KLHL29, KNSTRN, KPNA1, KRT19, KRT31, LARGE1, LDAF1, LDB2, LETMD1, LGALSL, LMBRD1, LMNB1, LONRF2, LRP3, LRRC24, LRRC49, LSAMP, LYPD1, LYRM1, MACO1, MAD2L1, MAPK8IP3, MARK4, MAST2, MAT2B, MCM2, MEST, MFAP2, MFNG, MGAT3, MIIP, MKI67, MMP24, MORN4, MOXD1, MPHOSPH10, MRPS14, MRPS16, MRPS5, MTMR4, MXD3, MYC, MYCBP2, MYO10, MYO5B, MZT1, NACAD, NANOS3, NAP1L5, NAV2, NAV3, NBL1, NCAPD2, NDUFAF5, NEFM, NEURL1B, NEUROD1, NFASC, NGEF, NHLH1, NIN, NIPSNAP2, NKAIN4, NLGN1, NLGN3, NOL4, NOTCH1, NRDC, NRG1, NRSN1, NSF, NSMCE4A, NT5C3A, NUAK1, NUDT5, NUMB, NUSAP1, NXN, NXPH4, OARD1, PACS1, PALLD, PALMD, PAM, PAX6, PBK, PCBD1, PCLO, PCSK5, PDE2A, PDS5B, PDXK, PEF1, PELI2, PENK, PHGDH, PHTF2, PIMREG, PIP5K1C, PLCL2, PLCXD2, PLEKHA5, PLK1, PLPPR4, PLPPR5, PLS3, PLXDC2, PNMA8A, PNPLA8, POMGNT1, POMT1, PON2, POR, PPIF, PPIH, PPP1R17, PPP1R1A, PPP2R5B, PPP6R2, PRC1, PRKX, PSAT1, PSD, PSD2, PSMD10, PTBP1, PTGES2, PTPN5, PTPRU, QSER1, RAB11FIP4, RAB30, RAB3C, RAB8A, RABEPK, RACGAP1, RALGPS1, RALYL, RASGEF1B, RASSF2, RBFA, RBM23, RBM25, RC3H2, RCC2, RCN1, RCOR2, RFC2, RFC4, RFK, RGMA, RHOC, RIPOR1, RIPPLY2, RNF44, ROCK2, RPRM, RRAS2, RRM1, RRM2, RTN4RL2, RYBP, SATB2, SCAP, SCN2A, SCN3A, SEL1L, SEMA6B, SENP7, SERINC2, SERPING1, SETD7, SEZ6L, SGSM2, SH2B2, SH3GL3, SHISA6, SHMT2, SLC17A6, SLC1A3, SLC1A6, SLC23A2, SLC24A2, SLC25A22, SLC29A4, SLC35F2, SLC44A2, SLC4A10, SLC6A15, SLC9A6, SLCO5A1, SLN, SMC4, SMPD3, SNCAIP, SORCS1, SOX9, SPC25, SPCS3, SRC, SRGAP1, SSTR2, ST18, ST3GAL1, ST3GAL5, ST7, STRADB, STRIP1, STUM, STX6, SULT4A1, SYBU, SYCE1L, SYNDIG1, SYNGR1, SYNGR3, SYT16, SYT5, SZRD1, TANC2, TARBP1, TCEAL1, TCERG1, TEAD2, TENM2, TENM4, TERF2, TEX10, THBS1, THSD7A, TMCC2, TMEM121, TMEM123, TMEM126B, TMEM132B, TMEM151B, TMEM178A, TMEM178B, TMEM63B, TMEM94, TMTC4, TNIK, TNR, TNRC6A, TOX, TPM2, TPX2, TRIB2, TRIQK, TRMT9B, TSHZ3, TSPAN18, TSPAN6, TSPYL4, TUBA1C, TULP4, TUSC1, TXNIP, TYMS, UBE2Z, UBL3, UBP1, UBR5, UBXN2B, UCP2, UHRF1, ULK3, UNC5A, UNC5D, UQCC3, USP6NL, VASH2, VEGFB, VEZF1, VLDLR, VPS39, WASF3, WDFY3, WDR26, WDR6, WLS, YAE1, ZEB1, ZFP36L1, ZFPM2, ZNF219, ZNF280D, ZNF300, ZNF302, ZNF362, ZNG1A, ZWINT

Column: ADVS-11-2407137-s001.xlsx-Table_S5-Table_S5
Genes (120): ABLIM3, ADORA1, ADTRP, ALKAL1, ANKRD33B, ARG1, ARHGAP44, ARL17B, ASPHD2, ASTN2, ATP2C2, BACE2, CCN2, CDH1, CDH18, CDH3, CHPT1, CIDEA, CLSTN2, CPLX3, CPNE5, CRYM, CYP26A1, CYP26B1, DAP, DKK1, DRD1, EFNA5, ENDOD1, EPHA8, EXTL1, FAM43B, FBXL17, FBXW7, FGF18, GABRA5, GALNT14, GARNL3, GPD1L, GRM6, HAS3, HCRTR2, HIVEP1, HRH2, HS3ST3B1, HS3ST4, IGFBP3, JCAD, KCNAB1, KCNJ12, KCNK1, KCNMA1, KCTD12, KLHL5, LMO3, MARCHF3, MESP1, MGST1, MICAL2, MLIP, NBL1, NCEH1, NGB, NGEF, NGFR, NLGN1, NMT2, NPR3, NR4A2, NSF, NUMB, NXPH3, OCA2, OLFM3, OMG, OSBPL10, PACSIN1, PCSK5, PDE8B, PDZD2, PITPNC1, PLCL2, PNMT, PPFIA4, PPM1E, PPM1L, PPP1R1B, PTGS2, RAB26, RGS7, RGS9, RIMS2, RNF128, RYR3, SEMA3E, SLC12A5, SLC35F3, SLC35G1, SLC4A10, SMCO4, SMURF1, SNORC, SORCS1, SPSB1, ST18, ST3GAL5, STAMBPL1, STARD13, SVOPL, SYT6, TEX2, TLE4, TMEM178A, TRIL, TRPM3, USP6NL, WNT4, WNT7B, ZDHHC22, ZFPM2

Column: ADVS-11-2407137-s001.xlsx-Table_S6-Table_S6
Genes (8): CHPT1, FBXW7, GPD1L, HS3ST4, NBL1, NGEF, NSF, PPM1E

Column: ADVS-11-2407137-s001.xlsx-Table_S7-Table_S7
Genes (30): ABLIM3, ASTN2, BACE2, CLSTN2, CRYM, DAP, FBXW7, FGF18, GABRA5, GARNL3, GPD1L, HAS3, HS3ST4, KCTD12, NBL1, NGEF, NR4A2, NRCAM, OSBPL10, PDZD2, PITPNC1, PPM1E, PPM1L, RAB26, RGS7, SLC12A5, SORCS1, SYT6, TP53I11, USP6NL

Column: ADVS-11-2407137-s001.xlsx-Table_S8-Table_S8
Genes (19): ASTN2, CLSTN2, CPNE5, FBXW7, GARNL3, GPD1L, HS3ST4, NGEF, NLGN1, NUMB, PCSK5, PLCL2, PPM1E, SLC4A10, SORCS1, ST18, ST3GAL5, USP6NL, ZFPM2

Column: ADVS-11-2407137-s001.xlsx-Table_S10-Table_S10; ADVS-11-2407137-s001.xlsx-Table_S11-Table_S11; ADVS-11-2407137-s001.xlsx-Table_S12-Table_S12
Genes (113): ABLIM3, ADORA1, ALKAL1, ANKRD33B, ASPHD2, ASTN2, ATP2C2, BACE2, CCN2, CDH1, CDH18, CDH3, CHPT1, CLSTN2, CPLX3, CPNE5, CRYM, CYP26A1, CYP26B1, DAP, DKK1, DRD1, EFNA5, ENDOD1, EPHA8, EXTL1, FAM43B, FBXL17, FBXW7, FGF18, GABRA5, GALNT14, GARNL3, GPD1L, GRM6, HAS3, HCRTR2, HIVEP1, HRH2, HS3ST3B1, HS3ST4, IGFBP3, JCAD, KCNAB1, KCNJ12, KCNK1, KCNMA1, KCTD12, KLHL5, LMO3, MARCHF3, MESP1, MGST1, MICAL2, NBL1, NCEH1, NGB, NGEF, NGFR, NLGN1, NMT2, NPR3, NR4A2, NRCAM, NSF, NUMB, NXPH3, OCA2, OLFM3, OMG, OSBPL10, PACSIN1, PCSK5, PDE8B, PDZD2, PITPNC1, PLCL2, PNMT, PPFIA4, PPM1E, PPM1L, PPP1R1B, PTGS2, RAB26, RGS7, RGS9, RIMS2, RNF128, RYR3, SEMA3E, SLC12A5, SLC35F3, SLC4A10, SMURF1, SNORC, SORCS1, SPSB1, ST18, ST3GAL5, STAMBPL1, STARD13, SVOPL, SYT6, TEX2, TLE4, TP53I11, TRIL, TRPM3, USP6NL, WNT4, WNT7B, ZDHHC22, ZFPM2

Column: ADVS-11-2407137-s001.xlsx-Table_S13-Table_S13
Genes (394): AASDHPPT, ABRACL, ACAT2, ACBD6, ACTB, ACTG1, ACTL6B, ACTR10, ACYP1, AFDN, AKT3, ANK3, ANKRD12, ANKRD46, APEX1, APP, ARF3, ARGLU1, ARID4A, ARL17A, ARL17B, ARL2, ARL3, ARL6IP1, ARL6IP5, ARPC2, ARPC3, ARPC5, ARPP19, ARPP21, ARRDC3, ASAH1, ASF1A, ATAT1, ATP1B1, ATP2B1, ATP5IF1, ATP5MC1, ATP5ME, ATP6AP2, ATP6V0B, ATP6V1B2, ATP6V1D, ATP6V1F, ATP6V1G1, ATXN10, AZIN1, BANF1, BASP1, BCL11A, BEX2, BEX4, BEX5, BHLHE22, BLCAP, BMERB1, BNIP3L, CACYBP, CALD1, CALM1, CALM3, CAMKV, CBX3, CCDC112, CCND2, CCNI, CD63, CDC42, CDH2, CDK5R1, CELF4, CHD9, CHL1, CHMP5, CISD1, CMSS1, CNIH1, CNN3, CNOT7, CNPY2, COMMD2, COMMD6, COPS6, COPS8, COX6C, COXFA4, CRMP1, CRYM, CSRP2, CTNNB1, CTNNBL1, CTTNBP2, CXADR, CYRIA, DAAM1, DBN1, DCX, DDAH2, DDX1, DDX5, DMD, DNAJB6, DOK5, DPYSL2, DPYSL3, DSTN, DYNC1I2, DYNLL1, DYNLT1, DYNLT2B, EEF1B2, EEF1D, EID1, EIF4A1, EIF4A2, EIF4EBP1, ELAVL4, EMX2, ENAH, ENC1, EPHB6, EZR, FABP5, FABP7, FAM204A, FBXW7, FDFT1, FDPS, FGF12, FOXG1, FRMD4B, FTL, FXYD6, GABARAPL2, GAP43, GAPDH, GET1, GET3, GFY, GGH, GHITM, GLRA2, GNG3, GPM6B, GPR22, GPX1, GRIA2, GSTM3, GSTP1, GTF2H5, H1-0, H2AZ1, H3-3B, H4C3, HIKESHI, HMGB1, HMGCS1, HMGN3, HNRNPA1, HNRNPDL, HNRNPH1, HNRNPK, HPCA, HSBP1, HSP90AA1, HSPA5, ID2, IDH3G, IGFBP5, IP6K2, ITFG1, IVNS1ABP, JMJD1C, KCTD12, KLF6, KRT31, LAPTM4A, LDB2, LIMCH1, LMO3, LMO4, LMO7, LUC7L3, MAP4K4, MAPT, MARCKS, MARCKSL1, MASP1, MCTS1, MDH1, MDK, MEA1, MEF2C, MEIS2, MEX3A, MGLL, MICOS13, MLLT11, MLLT3, MN1, MORF4L1, MPPED1, MRPL42, MRPL51, MRPS6, MSMO1, MSRA, MTCH2, MTX2, MVD, MYL6, N4BP2L2, NAA38, NAP1L1, NBDY, NBEA, NCAM1, NDFIP1, NDUFA11, NDUFAB1, NDUFB2, NDUFB5, NDUFB6, NDUFS5, NECAP1, NELL2, NEUROD6, NFIA, NHSL1, NICOL1, NMT1, NMT2, NNAT, NONO, NOVA1, NR4A2, NREP, NRXN1, NSG2, NTRK3, OCIAD1, OCIAD2, ORMDL1, PABPC1, PAIP2, PBX1, PCBP1, PCBP2, PCDH17, PCDH9, PDCD5, PDE1A, PDHA1, PEBP1, PEG10, PHIP, PHPT1, PKM, PLK2, PLPPR1, PPDPF, PPP1R15A, PPP3CA, PRDX1, PRDX2, PRKACB, PRXL2A, PSAP, PSIP1, PSMA4, PSMD14, PTP4A1, PTPRS, PTPRZ1, QTRT1, RAB18, RAB1A, RAB2A, RAB3A, RASGEF1B, RBFOX1, RBM3, RBM39, RBM8A, RBP1, RBPJ, RERE, ROBO2, RPRM, RTN1, RUNX1T1, RWDD1, SARAF, SAT2, SATB2, SCAMP1, SCD5, SCG5, SCOC, SDCBP, SEC61G, SEC62, SEPTIN11, SERF2, SERINC1, SERPINI1, SET, SHTN1, SLA, SLC25A4, SLC25A5, SLC25A6, SMARCE1, SMS, SNAP25, SNRPE, SOBP, SORBS2, SOX11, SPCS1, SPOP, SQLE, SRI, SRP14, SRP9, SRPK2, SRSF3, SRSF5, SRSF6, SSB, SSBP2, SSBP3, SSR4, STMN1, STMN2, STMN4, STX7, SUB1, SUCLA2, SUMO2, SYF2, SYNE2, SYT1, SYT4, TAF9, TBCC, TBPL1, TBR1, TCEAL1, TCEAL2, TCEAL4, TCEAL5, TCF4, THYN1, TKT, TLE4, TMED9, TMEM14A, TMSB15A, TNRC6B, TOMM7, TOP2B, TRAPPC4, TRIM36, TSC22D1, TSTD1, TTC3, TUBA1A, TUBB, TUBB2B, TXN, UBB, UBE2L6, UBE2V2, UCHL1, UFC1, UQCR10, UQCRB, VAMP2, VAPA, VCAN, VMA22, VRK1, VSNL1, WASF1, XPR1, YBX1, YWHAB, YWHAG, ZBTB18, ZEB2, ZNF292, ZNF462, ZRANB2

Column: ADVS-11-2407137-s001.xlsx-Table_S14-Table_S14
Genes (770): ABI2, ABLIM1, ACAT2, ACIN1, ACTN2, ACTR3B, ACYP1, ADCY1, ADH5, ADISSP, ADRA2A, AFF2, AGTPBP1, AKAP12, AKAP7, AKR1B1, AKT3, ALCAM, ALDH2, ANK3, ANKH, ANKRD12, ANKRD46, ANP32B, AP2B1, APBA2, APC, APEX1, APLP1, ARF3, ARFGEF3, ARHGAP20, ARHGAP21, ARHGAP5, ARHGEF12, ARID4B, ARID5B, ARL4A, ARL4C, ARL6IP1, ARMH4, ARPC2, ARPC5, ARPP21, ARRDC3, ASAH1, ASF1A, ATP1B1, ATP2B1, ATP2B2, ATP5F1E, ATP5IF1, ATP5MK, ATP6AP2, ATP6V0B, ATP6V0E1, ATP6V1G1, ATP6V1G2, AUTS2, BACH2, BAIAP2, BAZ1A, BAZ2B, BCAP29, BCL11A, BCL11B, BCL7A, BCLAF1, BDP1, BEX2, BEX4, BEX5, BICD1, BNIP3L, BTBD8, BTG1, C12orf76, C14orf132, C2orf80, C5orf24, CACNA1E, CACNA2D1, CACNG8, CADM2, CADM3, CADPS, CALD1, CALM1, CALM2, CALM3, CALN1, CAMK2B, CAMKV, CBFA2T2, CBX1, CCBE1, CCDC14, CCDC144A, CCDC167, CCDC184, CCDC85B, CCDC88A, CCNB1IP1, CCND2, CCNL1, CCPG1, CCSER1, CDC42, CDC42EP3, CDC42EP4, CDH4, CDK12, CDK4, CDKL2, CDKN1B, CDKN2D, CELF2, CELF4, CELSR2, CEP126, CEP15, CEP85L, CFAP36, CHCHD6, CHD5, CHD6, CHD9, CHL1, CHMP1B, CHST15, CILK1, CIRBP, CKB, CLASP1, CLK1, CLMP, CLSTN1, CNN3, CNOT2, CNR1, CNRIP1, CNTN1, CNTN4, CNTNAP3B, COA3, COL9A2, COMMD2, COMTD1, COPS9, CORO1C, COXFA4, CPE, CPNE3, CRIP2, CRMP1, CSMD2, CSNK1E, CSRNP3, CSRP2, CTBP2, CTNNA1, CTR9, CTTNBP2, CUX1, CUX2, CXXC4, CYB5B, CYRIA, DAAM1, DAB1, DACT1, DALRD3, DBI, DBN1, DCLK1, DCX, DDAH2, DDX17, DDX5, DDX6, DHCR24, DHCR7, DISP3, DLG2, DMTN, DNER, DNM3, DOCK9, DOK5, DPF1, DPYSL3, DRAXIN, DST, DSTN, DTX4, DUSP18, DUSP23, DUSP4, DYNC1I1, DYNLL1, DYNLRB1, DYNLT1, DYNLT2B, DYRK2, EBP, EEF1B2, EFNB2, EHMT1, EIF1AX, EIF1B, EIF4A2, EIF4B, EIF4EBP1, ELAVL2, ELAVL4, ELMOD1, ELOVL6, ELP2, EML1, EMX2, ENAH, ENC1, EPC1, EPHA3, EPHB6, ERG28, ERV3-1, ETFB, EXOC4, EZH2, EZR, FABP3, FABP5, FABP7, FAM13A, FAM3C, FARP1, FAT3, FBXW7, FDFT1, FDPS, FER, FEZ1, FGF12, FGF9, FKBP1A, FKBP1B, FLRT2, FNBP1, FOS, FOXG1, FOXN3, FOXO3, FOXP1, FRMD4A, FRMPD4, FRRS1L, FUS, FXYD6, FXYD7, FYN, FZD3, GABARAPL2, GABBR2, GABRA2, GAP43, GAPDH, GAS7, GET1, GJC1, GLG1, GNAI3, GNAO1, GNAZ, GNB4, GNG3, GOLGA4, GPBP1, GPR162, GPR22, GPR85, GPRIN1, GRB2, GRIA2, GRIA4, GRIN2B, GRM3, GRP, GSE1, GSTA4, GSTM3, GTF2I, GUCY1A1, GUCY1A2, H2AZ1, H3-3A, H3-3B, H4C3, HCFC1R1, HDAC9, HEATR1, HECTD4, HES6, HMGCR, HMGCS1, HMGN1, HNRNPA0, HNRNPDL, HNRNPK, HPCA, HS3ST1, HSP90AA1, HSP90B1, HSPA5, HYCC1, ID2, IDI1, IDS, IGF1R, IGFBP2, IGFBP5, IGSF3, INA, INHBA, INKA1, INSIG1, INSM1, IP6K2, ITM2C, JAKMIP2, JUND, KAT6A, KCNN3, KCNQ3, KDM5A, KDM5B, KHDRBS2, KHDRBS3, KIF1A, KIF26B, KIF2A, KIF3B, KIF5A, KLC1, KLF6, KLHL14, KLHL24, KLHL35, KLHL8, KRR1, LAPTM4A, LARP7, LBH, LDB2, LDHA, LEPROT, LETMD1, LGALS8, LHFPL6, LHX2, LIMCH1, LMBR1L, LMO3, LMO4, LMO7, LONP2, LPL, LRP8, LRRC4C, LRRN3, LSAMP, LUC7L3, MACROD2, MACROH2A1, MAGEH1, MAGI2, MAP1B, MAP1LC3A, MAP6, MAP9, MAPT, MARCHF1, MARCHF7, MARCKS, MASP1, MCUR1, MDK, MED13L, MED17, MED21, MED30, MEF2C, MEIS2, MEX3A, MEX3B, MGAT4C, MGLL, MIDN, MLLT3, MMD, MN1, MOCS2, MPC1, MPC2, MRPL22, MRPL34, MRPL42, MRPS6, MSL3, MSMO1, MSRA, MTF2, MVD, MXI1, MYCBP2, MYLIP, MYO10, MYO6, MYT1L, NAA38, NAE1, NAP1L1, NAP1L3, NAV2, NAV3, NBEA, NCOA1, NCOA7, NDFIP1, NDRG1, NDUFAF2, NECAB1, NECTIN3, NEDD8, NEFL, NEFM, NELL2, NEO1, NETO2, NEUROD2, NEUROD6, NEXMIF, NFASC, NFIB, NFIC, NIN, NIPBL, NKAIN2, NME1, NMNAT2, NOL4, NPY, NRCAM, NRN1, NRP1, NRXN1, NRXN2, NSG2, NTM, NTRK2, NUCKS1, NUMA1, NYAP2, OAT, OCIAD2, OST4, PABPC1, PAG1, PAIP2, PALMD, PARP1, PCDH10, PCDH11X, PCDH11Y, PCDH19, PCDH7, PCDH9, PCLO, PCSK1N, PCSK2, PCYOX1, PDE4DIP, PDHA1, PEG10, PFDN5, PGAP1, PHACTR4, PHF6, PHIP, PHKB, PIAS1, PID1, PIK3R1, PITHD1, PJA2, PKIA, PKM, PKP4, PLEKHB2, PLK2, PLPPR4, PLXNA2, PLXNA4, PNISR, PNMA2, POLE4, POLR2B, POLR2L, POLR3GL, POU2F2, POU3F2, POU3F3, PPFIA2, PPFIBP1, PPP1R15A, PRDX1, PRKACB, PRKAR2B, PRKCB, PRKX, PRNP, PRPF40A, PRPF8, PRR7, PSD3, PTDSS1, PTPN2, PTPN4, PTPRK, PTTG1IP, QSER1, R3HDM1, RAB3A, RAB6B, RAC3, RAI14, RALYL, RASL11B, RASSF2, RBBP6, RBM3, RBM39, RBM4, RBP1, RBPJ, RCN2, RERE, RFK, RFX3, RGS12, RGS17, RND3, RNF182, RNF19A, ROBO1, ROBO2, ROCK1, RORB, RPRM, RSBN1, RSF1, RSPH9, RSPO3, RSRC2, RSRP1, RTN4, RUNX1T1, RYR2, SAT1, SCAF11, SCD, SCD5, SCN2A, SCN3B, SCN9A, SCOC, SCRT2, SCUBE1, SDCBP, SEC62, SEC63, SECISBP2, SELENOK, SELENOW, SEMA3C, SERINC1, SERP1, SERPINE2, SERPINI1, SETBP1, SEZ6, SEZ6L, SF3B2, SH3BGRL3, SH3GL2, SH3GL3, SH3GLB1, SHISA9, SLA, SLC12A5, SLC22A23, SLC8A1, SLCO3A1, SLF1, SLIT1, SLITRK4, SLITRK5, SLN, SLU7, SMARCA2, SMARCA5, SMARCAD1, SMARCC1, SMARCE1, SMC3, SMIM29, SMS, SNAP25, SNAP91, SNRNP200, SNRPE, SNX2, SNX7, SOBP, SON, SORBS1, SORBS2, SORL1, SOX11, SOX4, SPAG9, SPATA33, SPATS2L, SPIRE1, SPOCK1, SPTBN1, SQLE, SREK1, SRGAP1, SRGAP2, SRGAP2B, SRGAP2C, SRP14, SRPK1, SRRM1, SRSF5, SSBP2, SSTR2, SSX2IP, ST3GAL1, ST6GAL2, ST8SIA1, STAG1, STMN1, STMN2, STMN4, STX1A, SUB1, SYBU, SYF2, SYNE1, SYNE2, SYT1, SYT13, SYT4, SYT5, TAF7, TAF9, TAFA1, TAGLN3, TBCB, TBCC, TBL1XR1, TBR1, TCEAL7, TENM2, TENM4, TFDP2, THOC2, THOC7, THRA, THY1, TIMP2, TKT, TLE4, TLN2, TMA7, TMEM14A, TMEM150C, TMEM50A, TMEM59L, TMEM97, TMOD1, TMOD2, TMPO, TMSB10, TNKS2, TNRC6A, TNRC6C, TOMM7, TOPORS, TPGS2, TPI1, TPM1, TPM3, TPRKB, TRA2B, TRIM24, TRIM33, TRIM67, TSHZ3, TSPAN13, TSPO, TSTD1, TTC19, TTC28, TTC9B, TTLL7, TUBA1A, TUBB, TUBB2A, TUBB2B, TUBB4A, TUSC3, TXN, TXNIP, UACA, UBE2I, UBR5, UBXN4, UCHL1, UFC1, UNC5D, UPF3B, USP3, USP46, USP47, USP8, UXT, VAMP2, VCAN, VDAC1, VEZF1, VIM, VMA22, VSTM2L, WASF1, WSB1, XKR4, XRCC5, YPEL1, YTHDF2, YWHAB, YWHAH, ZBED11, ZBED5, ZBTB20, ZEB2, ZFAND6, ZFHX4, ZKSCAN1, ZNF195, ZNF22, ZNF292, ZNF462, ZNF608, ZNF703, ZNF704, ZNF84, ZNF883
